Gene lists read by software from the paper's tables and supplementary files (Rummagene). Names were converted to human gene symbols, whatever the organism studied; row order is not kept.

Genes (5): OCA2 PHACTR1 SERPINI1 COL4A2 HAL
Column: v1.xml-Table_3-ClosestReferenceGene

Genes (9): LDLR WDR12 CXCL12 SH2B3 PHACTR1 HNF1A LPA MRAS PCSK9
Column: v1.xml-Table_5-Unnamed_3

Paper: PMC3397173
